Gene lists read by software from the paper's tables and supplementary files (Rummagene). Names were converted to human gene symbols, whatever the organism studied; row order is not kept.

Genes (7): ARL14EP, DENND1A, ERBB3, GATA4, INSR, NEIL2, ZBTB16
Column: 40618_2021_1498_MOESM7_ESM.docx-0-Gene_name
Caption: Supplementary file7 Online Resource 7. Impact of SNPs in the transcription factor binding site with MAF>0.1 (DOCX 17 KB)

Genes (5): AOPEP, DENND1A, INSR, KRR1, RAD50
Column: 40618_2021_1498_MOESM8_ESM.docx-0-Gene
Caption: Supplementary file8 Online Resource 8. SNPs in enhancers and their altered regulatory motifs with MAF>0.1 (DOCX 16 KB)

Genes (6): ERBB4, GATA4, INSR, LHCGR, SUOX, YAP1
Column: 40618_2021_1498_MOESM4_ESM.docx-0-Gene; 40618_2021_1498_MOESM5_ESM.docx-0-Gene; 40618_2021_1498_MOESM3_ESM.docx-0-Gene_symbol
Caption: Supplementary file4 Online Resource 4. Polarity and hydrophobicity/hydrophilicity of the reported deleterious nsSNPs (DOCX 15 KB)

Genes (16): AOPEP, DENND1A, ERBB4, FANCC, FSHB, FSHR, INSR, KRR1, LHCGR, MAPRE1, PLGRKT, RAD50, THADA, TOX3, YAP1, ZBTB16
Column: 40618_2021_1498_MOESM1_ESM.docx-0-Gene
Caption: Supplementary file1 Online Resource 1. Details of shortlisted genes based on genome wide significant SNPs and their chromosome, position, allele frequency, distance between the SNP and the gene, odds ratio, and p-value from the reported PCOS GWAS studies (DOCX 54 KB)

Paper: PMC8285346
